Paper: PMC9996951 (part 2 of 2)
Gene lists read by software from the paper's tables and supplementary files (Rummagene). Names were converted to human gene symbols, whatever the organism studied; row order is not kept.

Column: 40659_2023_417_MOESM3_ESM.xlsx-Osteo_vs_MSC_Array2_hypo_er_txt-2_UCSC_NAME
Genes (52): AGBL4, C2CD4D, CDH23, CLCF1, CMTM1, CNTNAP2, COP1, CRELD2, CSNK1G2, DCLK1, DDAH1, DDB1, DENND10, DUSP8, FBXL18, FILIP1L, FKBPL, GP1BB, GPR17, GPR87, HMGA2, MATN4, MRPS34, NPAT, PCDHGA6, PPP4R2, PRMT1, PRR4, RAB3D, RAI1, RAPGEF4, RIOX1, RIPK3, RPL30, RPS18, SH3BGRL3, SLA, SOX2, SPON2, SSC4D, STON1-GTF2A1L, SYN1, SYN3, TIMM10B, TMED7-TICAM2, TMEM8B, TMEM97, UBAC2, UBE3B, ZGRF1, ZNF146, ZNF597

Column: 40659_2023_417_MOESM3_ESM.xlsx-Osteo_vs_MSC_Array2_hypo_er_txt-Upstream_NAME
Genes (678): ABLIM1, ABRA, ACBD6, ACKR3, ACSL1, ACTBL2, ACTC1, ACTL8, ACTN1, ADCY6, ADCY8, ADGRL2, ADGRL4, ADGRV1, ADM, ADTRP, AEBP2, AGR3, AKIRIN2, ALCAM, ALLC, ALOX5AP, ALX3, AMN1, ANAPC16, ANKH, ANKLE2, ANKRD42, ANKRD7, ANPEP, APOH, ARHGAP15, ARHGAP29, ARHGAP32, ARHGEF12, ARHGEF28, ARL4A, ARSJ, ASB1, ASB5, ASIP, ASPRV1, ASRGL1, ATG101, ATL2, ATL3, ATXN1, ATXN7L1, B4GALT1, BAALC, BACE1, BANP, BBOX1, BBS9, BCAR3, BCAS3, BCKDHB, BCL6, BCL9L, BDNF, BHLHE40, BICD1, BID, BMS1, BNIP3, BNIP3L, BOD1L1, BPGM, BRINP2, C11orf87, C14orf119, C1QTNF3, C1QTNF4, C1QTNF9B, C1orf159, C2CD4B, C6orf89, CA12, CA8, CACNA2D3, CACNG5, CALM2, CALML3, CAND1, CARTPT, CAVIN3, CBLB, CBX2, CCDC112, CCDC177, CCDC60, CCKAR, CCN2, CCN4, CCNL1, CD109, CD180, CD28, CD38, CD83, CDADC1, CDC42, CDC42EP3, CDH8, CDYL, CENPW, CEP120, CEP162, CEP350, CFAP418, CHORDC1, CHRNA1, CHST1, CIBAR2, CITED2, CITED4, CLDN14, CLEC2A, CLN6, CNBP, CNN3, CNOT4, CNTF, COG6, COL4A2, COL5A2, COL6A1, COL8A2, COMTD1, COPS8, COX4I1, CPNE7, CPQ, CPT1C, CPXM2, CRADD, CREB5, CREBZF, CREG1, CRIPT, CRP, CRY1, CSMD3, CSNK1A1L, CSNK1G3, CTDSP2, CTSB, CTSO, CTTNBP2NL, CWC22, CYP46A1, DACT1, DCN, DDX47, DEPTOR, DHRS7, DHX15, DIP2C, DKK1, DLG1, DLGAP4, DLX2, DLX4, DNAH5, DNAJC11, DPH5, DPP6, DRAM1, DRD2, DUSP1, DUSP10, DUSP4, DUT, DYNC2I1, DYSF, EBF3, EDAR, EEA1, EFCAB10, EFEMP1, EHF, EIF3G, ELAC2, EMCN, ENC1, ENTREP2, EPAS1, EPHA4, ERICH1, EVX2, EYA4, F3, FAM170A, FAM20A, FAM50B, FAS, FAT1, FBXL22, FBXW7, FBXW8, FCHSD2, FGF3, FGR, FHDC1, FIGNL2, FKBPL, FN1, FNDC1, FNDC3A, FOXB1, FOXC2, FOXL1, FRA10AC1, FRMD4B, FXYD5, FZD1, G3BP2, GALR1, GAN, GARIN4, GCLC, GDF10, GGACT, GJB6, GK5, GLI3, GNG11, GPAM, GPD2, GPIHBP1, GPR12, GPR176, GPR180, GPRIN2, GRTP1, GSC, GSC2, GSG1L, GSK3B, GSX2, GTF2IRD1, GUCY1A1, HAAO, HAS2, HDDC2, HEG1, HELZ, HES1, HIVEP3, HLA-E, HMHB1, HNMT, HOMER2, HOOK2, HOXA2, HOXD4, HOXD8, HS3ST1, HS6ST1, HSPA9, HSPB1, HSPH1, ICOS, IDH2, IER5, IFITM3, IFNAR1, IGFBP3, IL1R2, IL2, IL26, IL7, INSYN1, IRF2, IRF2BP2, IRF8, IRX5, ITGA11, ITPKB, IVNS1ABP, JAZF1, JCAD, JUN, KAT7, KCNE4, KCNJ2, KCNU1, KCTD15, KDM5B, KIF26B, KITLG, KLF12, KLF13, KLF14, KLF3, KLF4, KLF6, KLF7, KPNA4, KRR1, KRT20, KRT31, KRT7, LAPTM5, LARP1B, LATS2, LBH, LCOR, LCORL, LCTL, LHFPL2, LIPT2, LMO4, LMO7, LNX1, LOXL4, LPIN1, LPP, LRATD2, LRIG1, LRIG3, LRMDA, LRP12, LRP8, LRRC27, LRRC28, LRRC49, LRRC4C, MAB21L4, MAP3K2, MAP4K3, MAP4K4, MAPK1IP1L, MAPK6, MARCHF10, MAT2B, MCTP2, MED13L, MED30, MEIS1, MEPE, MICB, MITF, MLYCD, MMP13, MMP15, MPZL1, MRPL15, MTG2, MTRR, MUC2, MUC21, MUC4, MVK, MYEOV, MYH9, MYL10, MYL2, MYO16, MYOC, NALCN, NAMPT, NAP1L1, NCK1, NCKAP5, NCOR2, NDFIP1, NDFIP2, NDUFAF6, NDUFS5, NEBL, NECTIN3, NEDD9, NEUROD1, NFATC1, NFATC2IP, NFIB, NGFR, NHSL1, NIN, NNT, NOX3, NPPB, NPR3, NPTX1, NR3C1, NRP1, NT5C1B, NUBPL, NYAP2, OGFRL1, OR4E2, OR6B3, OSR1, OSR2, OSTM1, OXTR, PABPC1, PACSIN3, PAMR1, PARP8, PARVA, PAX2, PCDH9, PCED1B, PCNX1, PDCD2, PDCL3, PDE10A, PDGFD, PDGFRA, PDHB, PDP1, PDS5B, PDZRN3, PELI1, PELI2, PFN2, PGF, PGR, PGRMC2, PHF2, PHOX2B, PICALM, PIK3R1, PITPNM2, PITRM1, PITX1, PKD1L1, PLB1, PLEKHA5, PLEKHO2, PLG, PLPP1, PMAIP1, PMFBP1, PMP22, PODXL, PPARGC1A, PPCDC, PPIC, PPP1R13B, PPP1R2, PPP1R36, PPP1R3B, PPP4R2, PRAG1, PRDM1, PRDM2, PREP, PRKCH, PRKD1, PRMT9, PROK2, PRSS16, PSMD1, PSME4, PTCD2, PTDSS1, PTEN, PTH1R, PTHLH, PTPRU, PTS, QKI, QPCT, QSER1, RAB17, RAB23, RAB28, RAP2B, RASSF10, RBMS1, RBMS3, RCAN3, REEP3, RFPL4B, RGCC, RGS2, RIMS1, RIOK2, RIPOR2, RNASE2, RND3, RNF135, RNF39, RNGTT, ROCK2, RPS24, RPS7, RPTOR, RREB1, RUBCNL, RWDD3, RYBP, S100A11, S100A7, SALL1, SAMD3, SAMD5, SAXO6, SCAF8, SCAND3, SCHIP1, SCN1A, SCRG1, SDC4, SEMA3C, SEMA6A, SEMA6B, SERTAD2, SESN3, SETD7, SFSWAP, SGMS1, SH3BP4, SH3BP5L, SHANK2, SIAH1, SIPA1L2, SIX2, SIX3, SIX6, SKOR1, SLC1A7, SLC22A13, SLC25A5, SLC2A6, SLC38A2, SLC38A4, SLC39A12, SLC47A2, SLC4A1AP, SLC4A3, SLC4A7, SLC7A11, SLITRK1, SMAD6, SMAD7, SMCO2, SMIM15, SMIM19, SMIM20, SMIM21, SMPDL3A, SMURF2, SNTN, SNX13, SNX18, SOBP, SOCS3, SORL1, SOS1, SOX9, SP3, SPARC, SPCS3, SPRY4, SPTSSA, SRP14, ST13, ST3GAL1, ST3GAL5, ST6GAL2, STARD13, STAT4, STC2, STIM2, STK33, STK35, STK38, STX18, SUCNR1, SVIL, SVIP, SVOP, SWAP70, SYK, TACSTD2, TAFA5, TARBP1, TBC1D14, TBL1XR1, TBPL2, TBX18, TBX3, TCIM, TEF, TEKT4, TENT4A, TENT4B, TENT5A, TENT5C, TEX29, TEX44, THADA, THNSL1, THY1, TIMP2, TINAG, TJP1, TM4SF1, TM4SF20, TMC3, TMEM119, TMEM132D, TMEM135, TMEM17, TMEM174, TMEM18, TMEM270, TMEM65, TMIGD1, TMTC3, TMX1, TNFSF11, TNRC6A, TNS1, TNS3, TNS4, TPCN2, TRA2B, TRAF3, TRAPPC11, TREH, TRIM7, TRIML2, TSC22D1, TSHZ3, TSLIG3A, TSPAN9, TTC29, TTC8, TTLL8, TTPA, TUBA3E, TUFM, TUT4, TXNRD3, UBE2D2, UBE2H, UBE2V2, UBL3, UBR3, UGGT1, ULK2, UNCX, USP24, UST, VIPR2, VPS13D, VWA5B1, VWF, WDR11, WLS, WNT5A, XKR4, XPNPEP1, YAP1, YPEL1, YWHAZ, ZBED5, ZC3H12C, ZC3H14, ZEB2, ZFHX4, ZMAT4, ZNF148, ZNF215, ZNF280D, ZNF366, ZNF423, ZNF429, ZNF438, ZNF474, ZNF596, ZNF706, ZRANB2

Column: 40659_2023_417_MOESM3_ESM.xlsx-Osteo_vs_MSC_Array2_hypo_er_txt-Downstream_NAME
Genes (674): ABCA8, ABCD3, ABHD12B, ABTB3, ACBD3, ACTL7B, ACVR2A, ACYP2, ADCY10, ADCY2, ADCY7, ADD3, ADGRL2, ADPRHL1, ADRA1B, AEBP2, AGAP1, AGFG1, AHCY, AHR, AKAP10, ALDH3A1, ALG14, AMIGO2, AMN, AMPD3, ANAPC1, ANGPT1, ANKDD1A, ANKRD33, ANO1, ANXA2, AP3S2, API5, APIP, APLP2, APOD, AQR, ARHGAP10, ARID1B, ARL14, ARL8B, ARMC9, ARRDC3, ARSB, ASAH2B, ASB13, ATG5, ATL2, ATOX1, ATP11B, ATP23, ATP5MJ, ATP6V1E2, ATXN7L1, AUH, B3GLCT, B4GALNT4, BARX1, BARX2, BATF3, BBS10, BCL2L10, BDH1, BET1, BIRC3, BMAL1, BMF, BMPER, BTG1, C2orf69, C3orf49, C6orf118, C7orf25, C9orf50, CAB39L, CACNA1E, CACNB2, CACNB3, CACNG4, CALD1, CAMK2N1, CAMTA1, CARMIL1, CASP12, CASP3, CBLB, CBX8, CCDC12, CCDC28A, CCDC34, CCDC89, CCDC90B, CCDC91, CCND1, CCR7, CD34, CD47, CD9, CD96, CDC42EP3, CDH11, CDH17, CDH5, CDKL4, CEBPE, CEP164, CFAP184, CFAP20, CGNL1, CH25H, CHCHD6, CHMP6, CHN1, CHRNB3, CHST15, CLDN23, CLEC12A, CLVS2, CLXN, CMIP, CNEP1R1, CNTN3, COL11A2, COL12A1, COL14A1, COL3A1, COL6A2, COL6A3, COLEC11, COPG1, COPRS, COPS8, COPS9, CORO2B, CPD, CPEB2, CPT2, CREB1, CRYL1, CSNK1G3, CTDP1, CTLA4, CTNNA1, CTPS1, CUX1, CUX2, CXCL12, CXXC5, CYP26B1, DAAM1, DAD1, DCAF5, DCUN1D5, DDB2, DDIT4, DDX6, DEFB136, DEPDC7, DHCR7, DHRS3, DICER1, DLEU7, DLGAP2, DLX3, DNAJC6, DNMT1, DPEP1, DTWD2, DUSP23, DUSP6, DYM, DYRK2, E2F6, EAPP, EDNRA, EED, EFR3A, EHBP1, EIF2AK4, EIF2B2, ELN, EMILIN1, EML1, EML5, ENC1, EOMES, EPCAM, EPHA4, ERC2, ERGIC1, ESM1, ETAA1, ETV1, ETV5, EXT1, FAM187B, FAM20C, FAM216B, FAM222A, FAM76B, FAT3, FBN1, FBXL7, FBXO25, FBXO31, FEM1B, FEM1C, FGD4, FGF1, FGF10, FGFBP1, FGFR2, FHIP2A, FJX1, FOXD1, FOXL1, FOXN3, FOXP1, FRMD6, FZD6, G2E3, GALNT18, GALNT5, GDAP2, GDF6, GLI2, GLRX3, GLYAT, GNL1, GOLGA3, GORAB, GPR156, GPX7, GRIK4, GSDMC, GSE1, GTF2I, GUCA2B, GUCY1B1, H3-5, HAND2, HELT, HERC1, HEXB, HEY2, HGF, HHIPL2, HIF1A, HIVEP1, HMCN1, HMHB1, HNRNPA3, HNRNPLL, HOXA3, HOXD13, HOXD3, HRH3, HS3ST3A1, HS6ST1, HUS1, HYCC1, IBTK, ID2, ID4, IFI6, IFNGR2, IGFBP1, IGSF11, IGSF21, IL12A, IL1R1, IL1R2, IL20RB, IL21, IL22, IL6, INS-IGF2, IRF2BP2, IRF8, IRS1, IRS2, IRX6, ISL1, ITGA6, ITGBL1, ITPR3, ITPRID2, JADE1, JAKMIP3, JARID2, JCAD, JUNB, KATNAL1, KBTBD8, KCND2, KCNMA1, KCNMB2, KCNQ5, KCTD12, KCTD6, KIAA2013, KIF18A, KIT, KITLG, KL, KLF6, KLHL1, KLHL31, KRT23, KRT37, KRT80, KRT81, LARP4B, LCLAT1, LDOC1, LGALS3, LGALS3BP, LGALSL, LGI1, LPP, LRCH1, LRRFIP1, LSM14A, LUZP2, LY6H, MACF1, MACROH2A1, MAL, MAP10, MAP1B, MAP3K4, MAPK1, MARCKS, MATN1, MBL2, MBNL1, MC4R, MCCD1, MED13L, MEDAG, MEF2A, METTL17, MEX3B, MGAT5, MGST2, MICAL3, MICALL2, MITF, MLC1, MLNR, MMP17, MOXD1, MPHOSPH9, MREG, MRPL33, MSX1, MTCH2, MTERF1, MTPAP, MUC5B, MYEOV, MYL9, MYMK, MYO1B, MYO3B, MYSM1, N4BP1, NAV1, NCMAP, NDRG1, NECTIN1, NEDD9, NEGR1, NF1, NKX3-2, NMBR, NOCT, NPAS2, NR2E1, NR5A2, NT5E, NUDT4B, NUFIP1, NUP205, NXPH3, OLA1, OSGIN1, OSR1, OTUD7A, P2RY2, PARD3, PARD3B, PAX3, PCBP1, PCDH7, PCSK1, PDE3A, PDGFC, PDGFRA, PDZRN3, PEX2, PGRMC2, PGS1, PHLDA1, PI16, PIAS1, PIK3R1, PKN2, PLEKHF2, PLEKHG3, PLEKHG7, PLEKHH2, PLET1, PLK2, PLPP3, PLXNA4, PLXNC1, PNMA2, PNRC1, POLD3, POM121L2, POSTN, POU5F1B, PPFIBP1, PPM1A, PPP1CB, PPP3CA, PRDM1, PRDM6, PRIM2, PRKCA, PRMT2IP, PRMT8, PROC, PRP4K, PRPS1L1, PRR16, PRRT1, PSEN2, PSMD12, PSMD7, PTBP2, PTMA, PTPN20, PWWP2B, PYROXD2, QSOX1, QTMAN, RAB20, RAB2A, RAB38, RAD18, RAI14, RAMAC, RAP1B, RASEF, RBM24, RBM43, RBPJ, RCSD1, RDX, RET, RFC3, RGMB, RMDN2, RNLS, RPAP3, RPE65, RPP40, RPTOR, RSPO3, RTN3, RYBP, S100A6, S1PR1, SACK1B, SALL3, SAP18, SASH1, SBF2, SCARB1, SCG2, SCGB1A1, SCML4, SCN9A, SDC2, SDC3, SEC16B, SELPLG, SEMA4B, SEMA5A, SERP2, SFRP1, SH2B1, SH3RF3, SHQ1, SIM2, SIPA1L2, SIX1, SIX2, SLC12A8, SLC16A7, SLC1A4, SLC22A14, SLC25A1, SLC30A5, SLC38A4, SLC38A9, SLC39A10, SLC39A11, SLC44A3, SLC5A11, SLF2, SLIT1, SLIT2, SLITRK6, SMAD3, SMAD6, SMPD1, SMYD3, SNCAIP, SNED1, SNX4, SOCS5, SOD2, SOD3, SOWAHA, SOX1, SOX11, SOX17, SOX21, SOX9, SPACA1, SPATA13, SPCS3, SPNS1, SPOPL, SPP1, SPRY2, SPRY4, SRBD1, SRSF3, SSR1, STEEP1, STMN2, STOX2, SUSD6, SYS1, SYT8, TAB2, TAC4, TACC1, TANC2, TANK, TARS1, TBC1D19, TBC1D21, TBX18, TBX2, TCF7L2, TCHHL1, TEAD1, TECTB, TEKT3, TENM2, TENT5A, TESC, TGFBR2, TGM3, THBS1, TIAM2, TIPE1, TJP1, TLR10, TM4SF4, TMEM154, TMEM167A, TMEM170B, TMEM178A, TMEM200A, TMEM233, TMEM260, TMEM33, TMEM68, TMPO, TMPRSS5, TMTC4, TNK2, TNKS, TNPO1, TNS3, TOB2, TOMM20, TOX3, TPRG1, TRAPPC3, TRIB2, TRIL, TRIM2, TRIM27, TRIM31, TRIM41, TRIM62, TRIM66, TRIML1, TRIO, TRPC6, TRPS1, TSC22D2, TSKS, TSPYL5, TTC32, TTLL7, TWIST2, TXN2, TYW2, UBASH3B, UBE2E3, UBL4B, UCHL5, UGP2, UGT8, UPK2, USO1, USP12, USP3, USP30, VAMP4, VEGFC, VEPH1, VMA22, VPS13B, VWA8, WASHC3, WDR75, WNT2B, WNT4, WNT5A, WSB1, XPO6, XPR1, XRN1, XYLT1, YIPF5, YTHDF3, YWHAG, YWHAZ, ZC3H12C, ZC3HC1, ZDHHC21, ZFAT, ZFHX3, ZFP36L2, ZFP41, ZFP42, ZFPM2, ZHX2, ZMAT4, ZNF100, ZNF214, ZNF281, ZNF366, ZNF469, ZNF503, ZNF507, ZNF516, ZNF608, ZNF672, ZNF703, ZNF706, ZPLD1, ZSCAN2, ZSWIM6
